Paper: PMC9655484
Gene lists read by software from the paper's tables and supplementary files (Rummagene). Names were converted to human gene symbols, whatever the organism studied; row order is not kept.

Column: cancers-14-05351.nxml--Target
Caption: to grow, as shown by the increasing number of active clinical trials worldwide [25]. **Table 1**  Selected clinical trials utilizing second- and third-generation CAR T cells in solid tumorsHER2CEAEGFRMETGD2mesothelinPSMAGPC3
Genes (6): GPC3 MET EGFR MSLN FOLH1 ERBB2
